Paper: PMC12670639
Gene lists read by software from the paper's tables and supplementary files (Rummagene). Names were converted to human gene symbols, whatever the organism studied; row order is not kept.

Column: bbaf636.nxml-Table_2-Unnamed_2
Genes (9): HRH3 DRD3 DRD2 OPRD1 CNR2 OPRM1 DRD4 OPRK1 MC4R

Column: bbaf636.nxml-Table_2-Unnamed_4
Genes (9): BTK MET EGFR FLT3 FGFR3 FGFR4 FGFR1 CDK4 FGFR2

Column: bbaf636.nxml-Table_4-Unnamed_0
Genes (8): CCR2 OPRM1 GRM5 TACR1 OPRD1 OPRK1 CNR2 CNR1
